Gene lists read by software from the paper's tables and supplementary files (Rummagene). Names were converted to human gene symbols, whatever the organism studied; row order is not kept.

Genes (14): HPGD, APOC3, ENAH, OGN, ROR2, GPRC5A, GATA4, TAGLN, LHPP, CD34, GPNMB, ANXA1, AFAP1, DAB2
Column: fonc-11-736225.nxml--Target
Caption: 14 genes changed significantly at the transcriptional level, and their encoded proteins also changed (**Table 3**)  Differential targets were obtained by cross-analysis of transcriptome and proteomeTAGLNANXA1GPNMBGPRC5AENAHOGNROR2DAB2AFAP1CD34GATA4HPGDAPOC3LHPP

Genes (53): ABCC3, IL1RN, PIK3R3, DGKG, GSN, ARG2, EDN1, MAP2K2, ABCA1, FOXA1, NOTCH3, HSD3B2, ADM, SEMA4A, ABCC4, CEMIP, USP13, WNT10B, NTRK2, AR, LYN, PTGER3, PTPRT, CDH3, LIPE, PTGIS, COL15A1, PTPRR, PLCB4, FGF1, HHEX, PYCARD, SPARC, MMP7, TGFB2, CDKN1C, FABP1, CDKN1A, DPP4, POSTN, GALNT12, HDAC1, COL1A1, ESRRA, JUN, GLUD1, MGAM, MME, SERPINE1, PHLPP2, NOS2, ACSS2, FZD1
Column: Table_3.xlsx-Sheet1-Genes
Caption: Click here for additional data file

Paper: PMC8427437
